Paper: PMC6249676
Gene lists read by software from the paper's tables and supplementary files (Rummagene). Names were converted to human gene symbols, whatever the organism studied; row order is not kept.

Column: v1.xml-Table_1-Transcript
Genes (15): BCL2L2, CCN2, CREB1, ECM2, EGR1, IGFBP7, MAPK8IP3, MAPKAPK5, P4HA1, PKN1, PRKAG1, RHOA, RHOG, SOX4, STK3
